Paper: PMC9034607 (part 4 of 5)
Gene lists read by software from the paper's tables and supplementary files (Rummagene). Names were converted to human gene symbols, whatever the organism studied; row order is not kept.

Column: 12864_2022_8544_MOESM12_ESM.csv--Gene_ID
Caption: the gonad into testes rather than ovaries at the same incubation temperature (Supplemental Table S**11**)  Additional file 12: Table S11. Genes differentially expressed between stage 9 ovotestes and stage 12 testes at 36 °C from the early developmental switch regime. A log-fold change cut-off of − 1 to 1 and P-value cut-off of 0.01 was applied. The “direction” column indicates genes that were upregulated in the testes compared with ovotestes (negative log-fold changes), and those that were upregulated in ovotestes compared with testes (positive log-fold changes)
Genes (1803): A4GALT AAMP ABCA2 ABCA3 ABCC3 ABCE1 ABCF3 ABHD2 ABHD4 ABI2 ABI3BP ABLIM1 ACAA1 ACADM ACADSB ACBD3 ACBD5 ACE2 ACHE ACTA1 ACTC1 ACVR1C ACY3 ADAM15 ADAMTS17 ADAMTS19 ADAMTS3 ADAMTS4 ADCYAP1 ADGRD1 ADGRG1 ADIRF AFAP1 AFDN AFF1 AGRN AGRP AGT AGTR2 AGXT AHSG AIF1 AIFM3 AIRE AK5 AK7 AKAP8 AKNA ALAS2 ALDH2 ALKAL2 ALX1 AMER1 AMHR2 AMIGO3 AMN AMOT AMPD1 ANGPTL3 ANKDD1B ANKRD65 ANKRD66 ANKS4B ANP32A ANP32E ANTKMT ANXA10 AP3B1 AP4B1 AP5M1 APBA2 APBB1IP APOA1 APOBEC2 APOC2 APOF APOLD1 APPL1 AQP9 AQR ARAP1 ARB2A AREL1 ARFGEF3 ARGLU1 ARHGAP15 ARHGAP18 ARHGAP40 ARHGAP42 ARHGEF12 ARHGEF16 ARHGEF2 ARHGEF38 ARK2C ARL14EP ARL6 ARL6IP4 ARL8A ARNT ARPC1B ARRDC3 ASAP2 ASB1 ASB10 ASB11 ASB6 ASCC3 ASIC4 ASNSD1 ASS1 ATE1 ATF6B ATG4B ATG4D ATG9B ATL1 ATP12A ATP13A4 ATP2A2 ATP6V1G2 ATP8B1 ATXN2 B3GNT2 B4GALNT1 B4GALT4 BACH1 BASP1 BCL2 BCL7C BEND5 BHLHE40 BICD1 BIN1 BIN3 BLVRB BMAL2 BOC BPHL BPIFC BRAP BRAT1 BRD3 BRF1 BRF2 BRICD5 BRINP3 BRIX1 BTBD18 BTBD6 BTG2 C1QA C1QB C1QTNF3 C1QTNF7 C2CD4D CACNA1D CACNA1G CACNA1S CACNA2D1 CACNG1 CACNG6 CACNG8 CADM1 CADPS2 CALCRL CALM1 CAMK1G CAMK2N1 CAMKK2 CAPN3 CAPSL CARD19 CARNS1 CASQ1 CASS4 CATIP CBFA2T3 CBX1 CBX3 CBX4 CBX7 CBX8 CCBE1 CCDC102B CCDC120 CCDC141 CCDC15 CCDC159 CCDC170 CCDC185 CCDC25 CCDC39 CCDC40 CCDC50 CCDC85A CCDC85C CCN2 CCNJ CD180 CD247 CD248 CD28 CD37 CDC40 CDC42EP3 CDC42EP5 CDC73 CDH15 CDHR2 CDHR4 CDHR5 CDKAL1 CDO1 CDV3 CDYL CEBPA CEBPD CEBPZOS CELSR2 CEND1 CENPH CEP128 CEP162 CEP63 CERCAM CERS1 CERS4 CFAP100 CFAP36 CGNL1 CHAC1 CHCHD7 CHFR CHMP4B CHMP4C CHPF CHRDL2 CHRM4 CHRNB1 CHRND CHRNG CHST1 CHST14 CHTF8 CIART CIBAR2 CIC CIDEC CIITA CILP CIMAP1B CIMAP3 CISD1 CKM CLCF1 CLCN1 CLCN2 CLDN11 CLDN15 CLDN16 CLDND1 CLEC19A CLEC3B CLIC2 CLIC6 CLK2 CLN8 CLPTM1 CLPX CLSTN2 CLTRN CLYBL CMAS CMKLR1 CMSS1 CMTM5 CMTM6 CMYA5 CNBD2 CNBP CNIH2 CNMD CNNM2 CNOT4 CNPY1 CNPY2 CNTF CNTN2 COL12A1 COL14A1 COL1A2 COL2A1 COL4A6 COL9A1 COL9A2 COLGALT1 COMMD1 COPA CORO1C CPEB3 CPEB4 CPLX4 CPN1 CPNE8 CPS1 CPTP CPZ CRCP CREBRF CRELD1 CRELD2 CRH CRHR2 CRTC2 CRYBA1 CRYBG2 CSF1 CSF1R CSF3R CSNK1E CTIF CTNND1 CTNS CTR9 CTSB CTTN CUBN CWC25 CWC27 CYSRT1 DACT1 DACT2 DAPK2 DARS2 DAZAP2 DBNDD2 DBNL DCAF5 DCDC2 DCHS1 DCHS2 DCLRE1A DCN DCP2 DCUN1D4 DDIT4 DDOST DDRGK1 DDX47 DDX59 DECR1 DENND2A DENND2C DENR DERL2 DET1 DEUP1 DHRS12 DHRS3 DHRS7 DHRS7B DHRS7C DHX29 DHX38 DIRAS2 DISC1 DIXDC1 DLEC1 DLG4 DLX1 DMRT1 DMRTC2 DMTN DMXL2 DNAAF11 DNAH2 DNAI2 DNAI4 DNAI7 DNAJA2 DNAJB5 DNAJB9 DNAJC10 DNAJC11 DNAJC8 DNAJC9 DNASE2 DOCK3 DOLK DPM2 DPP10 DPP4 DPP7 DQX1 DRD2 DSP DUSP1 DVL3 DXO DYM DYRK2 DYRK3 DYSF DYTN DZIP1 DZIP1L EARS2 EBF3 EDN3 EEF1AKMT2 EEF1E1 EFNA3 EFNB3 EFTUD2 EGLN2 EHBP1 EHBP1L1 EHHADH EIF1AX EIF2B1 EIF3B EIF3C EIF4E1B ELAC1 ELAPOR1 ELAPOR2 ELMO2 ELOC ELOVL7 ELP4 EMC1 EMC10 EMC8 EMC9 EMCN EMID1 EML2 EMP3 EMSY ENO3 ENTPD3 EPAS1 EPDR1 EPHA3 EPHB4 EPHX2 EPOP EPRS1 EPS8L3 ERBB2 ERBB3 ERBB4 EREG ERH ERICH3 ESPN ESR1 ESYT1 ETFRF1 ETNK2 ETNPPL ETV2 EVI2A EXOSC7 EXOSC9 EXPH5 EZH2 EZR F10 F12 F13B F2R FABP3 FADS1 FAH FAIM FAIM2 FAM110C FAM110D FAM13C FAM180A FAM181B FAM217B FAM221A FAM234A FAM32A FAM3A FAM3C FAM91A1 FAP FBN2 FBXO21 FBXO33 FBXO4 FBXO47 FBXW5 FBXW7 FCER2 FCF1 FCHSD1 FCHSD2 FCN3 FDXR FEN1 FES FEZ2 FGB FGD5 FGF18 FGF9 FGFR1 FGG FHAD1 FHIP1B FHIT FHL5 FIG4 FILIP1 FJX1 FKBP11 FKBP1B FKBP4 FKBP9 FKRP FLACC1 FLNB FLT3 FMC1 FN3KRP FNIP1 FOXD3 FOXJ1 FPGS FRG1 FRMD5 FRMD6 FRMPD1 FRY FRZB FSCN2 FSCN3 FST FSTL1 FSTL4 FUT7 FZD3 GAB3 GABRA6 GABRP GABRR3 GADD45A GALNT14 GALNT16 GANAB GARNL3 GAS2L3 GASK1A GATA1 GATA2 GATAD1 GC GCA GCG GCK GCKR GCNT3 GCNT7 GDAP1L1 GDPD1 GDPD3 GEMIN5 GGCX GGT1 GGT5 GHRHR GIPC2 GJA5 GJD4 GLDN GLIS1 GLIS2 GLIS3 GLT8D2 GMFB GMNC GMPPB GNA11 GNAI1 GNL3 GNPTG GPATCH11 GPC1 GPC3 GPC4 GPD1L GPM6B GPR15 GPR153 GPR158 GPR162 GPR17 GPR37L1 GPR39 GPR61 GPR68 GPR75 GPRIN2 GPSM1 GPX1 GRB7 GRIA1 GRID1 GRIK4 GRIPAP1 GRK1 GRM1 GRWD1 GSDME GSG1 GSK3B GSN GSPT1 GSTP1 GTF2A1 GTF3C6 GTPBP3 GULP1 GUSB HACL1 HAMP HAO2 HAPLN1 HAS2 HAS3 HAUS6 HCFC2 HCN3 HCN4 HDAC10 HDHD3 HDHD5 HEBP1 HECW1 HEG1 HGF HHATL HHIPL1 HIC1 HIP1 HIPK1 HIVEP3 HJV HLF HLTF HMGB1 HMGB3 HMGN1 HNF1A HNF4A HNRNPA0 HNRNPAB HNRNPR HOMER1 HOXA4 HOXA6 HOXB6 HOXB8 HOXC6 HOXC8 HOXD4 HPCA HPDL HPSE HPX HRG HS1BP3 HSD17B3 HSD17B7 HSP90AB1 HSPA12B HSPA4L HSPB1 HSPB2 HSPB7 HSPG2 HTATIP2 HYDIN IAH1 ICA1 ICOSLG ID4 IDH1 IDNK IFNLR1 IGBP1 IGDCC4 IGF1R IGF2 IGFN1 IHH IK IKZF1 IL10RA IL12RB1 IL15 IL23A IMPG2 INA INF2 ING1 INHBB INPP5B INSRR INSYN2B INTS4 IP6K3 IPO7 IQCE IQGAP2 IQGAP3 IQUB IRF2BP1 ISM1 ISY1 ITGA2 ITGA2B ITGA4 ITGA7 ITGB1BP1 ITIH2 ITPKB ITPR2 ITPRID2 IWS1 IZUMO2 IZUMO3 JAM3 JCAD JPH3 JPH4 JUN JUND KANK3 KANSL3 KATNIP KAZALD1 KCNA4 KCND1 KCNE5 KCNH2 KCNIP2 KCNIP4 KCNJ15 KCNJ16 KCNJ3 KCNJ4 KCNJ8 KCNK13 KCNK2 KDM3B KDM4B KDM4C KDM5C KEL KHNYN KIAA0825 KIAA1143 KIAA1191 KIAA1217 KIAA1549L KIAA2012 KIF24 KIF25 KIF3A KIF3B KIF5B KIFC1 KIN KL KLB KLF1 KLF9 KLHDC3 KLHDC4 KLHDC7A KLHL14 KLHL15 KLHL20 KLHL29 KLHL30 KLHL32 KLHL40 KLHL41 KLKB1 KMO KPNA4 KREMEN2 KRI1 KRR1 KRT222 KY KYAT3 LAGE3 LAMA2 LAMA4 LAMB4 LAMP3 LARGE2 LBX2 LCK LDAF1 LEF1 LENG1 LETM1 LETM2 LGALS12 LGALS4 LGR4 LGSN LHFPL7 LHX1 LHX2 LIF LIMA1 LIMS2 LIN52 LIPC LLGL2 LMBRD2 LMF1 LMOD2 LMOD3 LNX1 LOXL1 LOXL3 LOXL4 LPAR3 LPGAT1 LRIG2 LRP2 LRP4 LRP8 LRR1 LRRC14B LRRC19 LRRC2 LRRC39 LRRC55 LRRC59 LRRC63 LRRC69 LRRC8C LRRD1 LRRIQ4 LRTM2 LSAMP LSM14A LTBP4 LUM LXN LY96 LYAR LYL1 LYPD6B LYRM9 LYSMD4 LYST MAD2L1BP MAF MAFF MAG MAL2 MALT1 MAMSTR MAN2A2 MAP2K3 MAP3K2 MAP4K1 MAP4K5 MAPDA MAPK1IP1L MAST1 MATN2 MBD5 MBD6 MCC MCEE MCL1 MCM3AP MCM9 MDFI MDGA2 MED12 MED28 MED4 MEI4 MEIKIN MEIOC MEIOSIN MET MEX3D MFAP2 MFGE8 MFN1 MGAM MGAT4C MGAT5B MICAL1 MICAL2 MICU1 MIMS1 MINDY4B MIOX MIPEP MIPOL1 MIX23 MLH1 MLIP MLPH MLX MLYCD MMP16 MND1 MOGS MPZL2 MREG MRGBP MROH1 MRPL1 MRPL39 MRPS31 MRPS35 MSC MSRB1 MSTN MSX2 MTCL2 MTERF3 MTERF4 MTFMT MTG2 MTHFD2 MTO1 MTURN MTUS2 MUL1 MUSK MUSTN1 MXRA5 MYADML2 MYBBP1A MYBPC1 MYBPC2 MYBPH MYC MYCT1 MYEF2 MYF5 MYF6 MYH7B MYL1 MYL10 MYL11 MYL2 MYL9 MYO1C MYO6 MYO7B MYO9B MYOD1 MYOG MYOM1 MYOM2 MYOM3 MYOT MYOZ2 MYSM1 N4BP3 NAA16 NAP1L4 NAPB NARS2 NAXE NBL1 NCAM2 NCDN NCF4 NCKAP1L NCMAP NCOA5 NCSTN NDFIP2 NDOR1 NDRG1 NDUFB1 NEB NEBL NECTIN1 NECTIN4 NEFH NEFM NEK8 NEU1 NEURL4 NEXMIF NFATC2IP NFE2 NFIC NFKBIB NHERF4 NID2 NKAIN1 NKD1 NKRF NKX3-1 NMBR NME4 NME9 NMI NMU NOC2L NOCT NOL7 NONO NOTCH1 NOTCH3 NPAS4 NPC1 NPNT NPPC NR2F2 NR4A3 NRARP NRK NRN1L NRP1 NRTN NSMCE4A NSRP1 NSUN5 NT5E NTN5 NUAK2 NUCLEOLIN NUDCD3 NUDT17 NUP50 NVL NYAP1 NYAP2 OBSCN OBSL1 OGG1 OGN OLFML2A OLFML2B OPLAH OPN5 OPRK1 ORC2 ORMDL1 OSBP OSBPL2 OTOL1 OTOR OTUD6B OVCH2 P2RX1 P2RX2 P2RX4 P2RY2 P2RY6 P2RY8 P3H3 P3H4 PAG1 PAK1IP1 PAQR9 PARP10 PARP12 PARPBP PARVB PAWR PAX2 PAX7 PAX8 PBRM1 PBX1 PC PCDH10 PCDH20 PCED1A PCLO PCNP PCP4 PCP4L1 PCSK5 PCYOX1 PDAP1 PDCL PDCL3 PDE1B PDE4DIP PDGFRA PDLIM2 PDLIM5 PDX1 PDZD4 PDZK1 PDZK1IP1 PDZRN3 PDZRN4 PEF1 PERM1 PEX5L PFDN4 PFKFB3 PGAP6 PGR PHACTR1 PHAX PHC1 PHC3 PHF21A PHF21B PHF6 PHF8 PHLDB1 PHOSPHO1 PI15 PI4K2A PICK1 PIDD1 PIGG PIGT PIK3C2B PIK3C3 PIK3CD PIK3IP1 PIK3R1 PIK3R2 PIN1 PIPOX PITPNM1 PITX2 PKD1 PKIG PLA2G12B PLAC8 PLAGL2 PLB1 PLBD1 PLD6 PLEK PLEK2 PLEKHG4 PLEKHG4B PLOD3 PLPP5 PLPP7 PLS3 PLXNB3 PMEPA1 PML PNP PNPLA2 PODXL POFUT3 POFUT4 POGZ POLD1 POLD2 POLE3 POLG POLM POLR2A POLR3C POLR3GL POPDC1 POPDC2 POPDC3 POT1 POU2F2 POU3F1 POU3F3 PP2D1 PPARG PPARGC1A PPARGC1B PPHLN1 PPID PPM1J PPM1M PPOX PPP1R16A PPP1R1B PPP1R27 PPP1R3A PPP1R9A PPP2R3C PPP3CA PRDM1 PRICKLE4 PRKAR1B PRKAR2B PRKRIP1 PRLR PRODH2 PROK2 PRPF18 PRR14L PRR35 PRR5L PRRG2 PRSS35 PRSS57 PRTG PRUNE2 PSEN1 PSMD1 PSMD12 PSMD2 PSMD7 PSME4 PSMG1 PSTPIP2 PTBP1 PTCH2 PTGFR PTH1R PTK2B PTMA PTMS PTN PTPN18 PTPN20 PTPN23 PTPRG PTPRJ PTPRN2 PTTG1IP PUS3 PUS7 PUS7L PWP2 PYGM PYGO2 PYY QTRT2 R3HDML RAB2A RAB36 RAB5C RAC2 RAD23B RAD51AP1 RAI14 RALGAPA2 RALGAPB RAMP2 RANBP1 RANGAP1 RANGRF RAP1A RAP1GDS1 RAP2B RARB RARRES1 RARRES2 RBBP4 RBFA RBM19 RBM20 RBM24 RBM26 RBM33 RBMS1 RBP2 RCOR1 RCSD1 RDH5 RDH8 REEP3 REEP4 RELB RELL2 RET RETSAT RFC1 RFTN2 RFX1 RGL3 RGMA RGS1 RGS17 RGS2 RGS22 RHBDF1 RHBDF2 RHBDL1 RHBDL2 RHBDL3 RHCG RHOU RIC3 RIIAD1 RIOK1 RLF RLIM RMDN2 RNF144B RNF145 RNF149 RNF212B RNF217 RNF34 RNF39 ROR2 RORB RPE RPE65 RPF1 RPF2 RPP38 RPRM RPS6KA3 RPS6KA5 RPUSD1 RRAGD RRM2 RRP15 RRP36 RSPO1 RTCB RTN3 RUNX3 RYR1 S100A1 S100Z SACK1D SACK1G SAE1 SALL4 SAMD14 SAMHD1 SAP30BP SAPCD2 SARNP SASH3 SATB1 SATB2 SAXO4 SAXO6 SCAF8 SCAMP5 SCAP SCEL SCN1B SCNN1A SCNN1G SCOC SCP2D1 SCPEP1 SCX SDCBP2 SDR42E1 SDSL SEBOX SEC63 SECISBP2 SEL1L2 SELE SEMA4B SEMA4G SEMA6D SENP5 SERPIND1 SERPINF1 SERPING1 SET SETBP1 SETD1B SEZ6L2 SF3B5 SFRP1 SFRP5 SGCA SGO1 SGSM3 SH2D3C SH3BP4 SH3TC2 SHBG SHISA8 SHMT2 SHROOM4 SIDT2 SIGMAR1 SIKE1 SIPA1 SKA3 SLC10A4 SLC12A1 SLC12A3 SLC13A1 SLC13A3 SLC13A5 SLC16A1 SLC16A10 SLC16A12 SLC16A4 SLC16A5 SLC16A6 SLC16A9 SLC17A6 SLC17A9 SLC1A5 SLC20A1 SLC22A15 SLC22A23 SLC23A1 SLC23A3 SLC24A3 SLC25A15 SLC25A25 SLC25A29 SLC25A34 SLC25A37 SLC25A47 SLC25A48 SLC26A1 SLC27A6 SLC2A13 SLC2A9 SLC30A1 SLC30A7 SLC30A8 SLC30A9 SLC34A1 SLC35E1 SLC35H1 SLC36A4 SLC38A7 SLC39A8 SLC43A3 SLC45A3 SLC45A4 SLC4A1AP SLC4A4 SLC52A2 SLC5A12 SLC5A2 SLC5A9 SLC6A19 SLC6A5 SLC6A6 SLC7A11 SLC7A13 SLC7A3 SLC7A5 SLC7A7 SLC7A9 SLC9A1 SLC9A8 SLCO1A2 SLCO4C1 SLIRP SLITRK2 SLN SMAD3 SMARCA1 SMARCA2 SMARCC1 SMARCE1 SMCO3 SMG7 SMIM24 SMOC2 SMPD4 SMPX SMTNL1 SMYD1 SNAPC5 SND1 SNN SNRK SNRPB2 SNTB2 SNTN SNUPN SNX16 SNX19 SNX33 SORD SORL1 SOWAHA SOWAHC SOX14 SOX4 SOX5 SOX8 SPAG17 SPIRE2 SPN SPOCK2 SPP1 SPPL2A SPPL2B SPTAN1 SPTBN1 SPTBN2 SRC SREBF1 SREK1IP1 SRL SRP14 SRPK3 SRPX2 SSB SSC4D ST13 ST3GAL4 ST6GALNAC3 ST6GALNAC6 ST8SIA5 ST8SIA6 STAC2 STAG2 STARD3 STARD5 STAU2 STEAP1 STEAP3 STIM1 STK17A STK17B STK24 STK33 STN1 STOX2 STPG4 STRA8 STRIP2 STX3 STX5 STXBP3 SURF2 SUSD2 SVEP1 SYAP1 SYBU SYF2 SYK SYNDIG1 SYNPO2L SYP SYPL2 SYS1 SYT10 SYT11 SYT13 SYT8 SYTL1 SYTL5 TAF6 TAFA1 TAP1 TAPBP TARS3 TBATA TBC1D10B TBC1D12 TBC1D17 TBC1D2 TBC1D25 TBC1D5 TBCB TBX15 TBX18 TCAP TCF19 TCF21 TCF3 TCF4 TECTA TEKT2 TEKT5 TENT5A TESMIN TEX28 TFAM TFCP2 TFCP2L1 TFPI TFRC TGFBR2 TGFBR3L TGIF1 THAP7 THAP8 THBS1 THBS4 THPO THRA THRB THUMPD3 TIAM2 TICRR TIPE1 TIPE3 TJP2 TLK2 TM2D1 TM9SF1 TMC4 TMC6 TMEM106C TMEM109 TMEM119 TMEM139 TMEM150A TMEM161A TMEM164 TMEM165 TMEM170B TMEM200C TMEM219 TMEM260 TMEM278 TMEM51 TMEM54 TMEM74 TMEM91 TMEM94 TMPRSS9 TMTC1 TMX3 TNFAIP6 TNFSF14 TNNC1 TNNC2 TNNI1 TNNI2 TNNI3 TNNT1 TNNT2 TNNT3 TNRC6C TNS3 TOB2 TOGARAM2 TOPORS TOR2A TOR4A TP53INP2 TPPP TPRKB TRAF3IP3 TRIM24 TRIP4 TRMT13 TRMT2A TRMU TRPC4 TRPM5 TRPV1 TRPV2 TRPV3 TRPV4 TRUB2 TSC22D1 TSEN54 TSHZ3 TSLIG3A TSN TSPAN16 TSPAN3 TSPO2 TSR1 TSSK4 TSTD2 TTC13 TTC16 TTC21B TTC9B TTI1 TTI2 TTK TTLL2 TTLL9 TTN TTR TUBA8 TWSG1 TXNDC11 TXNDC9 TYMP UBA6 UBA7 UBAC2 UBAP1L UBE2B UBE2E1 UBE2H UBE2R2 UBR4 UBXN2A UMPS UNC119B UNC45B UNC5A UNC93A UPK1A USP14 USP19 USP35 USP38 USP49 USP6NL UTP23 UTP25 UTP3 UTP4 VAT1 VAV3 VDR VEGFA VEZT VGF VGLL2 VILL VIP VIT VLDLR VPS13B VPS4B VSTM4 VSX1 VTA1 VWA3A VWA7 WASF2 WDCP WDR24 WDR25 WDR37 WDR43 WDR44 WDR46 WDR48 WDR49 WDR59 WDR6 WDR70 WFDC1 WHAMM WIF1 WNT4 WNT6 WRAP53 WWC1 XBP1 XDH XKR7 XPC XPNPEP1 XPNPEP2 XPR1 XRN2 XYLT2 YIF1A ZBTB4 ZBTB46 ZBTB48 ZBTB6 ZC3HC1 ZDHHC13 ZDHHC2 ZDHHC7 ZEB1 ZHX1 ZHX3 ZIC2 ZMAT2 ZMYND10 ZMYND12 ZMYND15 ZNF142 ZNF276 ZNF513 ZNF516 ZNF652 ZNF683 ZNF706 ZNF804B ZNHIT6 ZNRF2 ZNRF3 ZPLD1 ZSWIM1 ZSWIM4 ZUP1 ZZEF1

Column: 12864_2022_8544_MOESM2_ESM.csv--Gene_ID
Caption: In the switch **1**  Additional file 2: Table S1. Genes differentially expressed between testes-like gonads at 36 °C and testes at 28 °C from the early developmental switch regime sampled at stage 6. A log-fold change cut-off of − 1 to 1 and P-value cut-off of 0.01 was applied. The “direction” column indicates genes that were upregulated in the testes-like gonads compared with testes (negative log-fold changes), and those that were upregulated in the testes compared with testes-like gonads (positive log-fold changes)
Genes (1751): AANAT ABAT ABCB6 ABCC4 ABCD4 ABCF1 ABCG4 ABHD15 ABHD16A ABHD4 ABHD8 ABL1 ABT1 ACER3 ACOX1 ACSL3 ACTN3 ACVR1 ACY1 ADAM10 ADAMTS5 ADAMTSL4 ADAR ADAT1 ADCYAP1R1 ADNP2 ADPGK ADRA2B ADSL AFF1 AGFG1 AGL AGO2 AGRP AGT AGTR1 AHI1 AHSG AIMP1 AK1 AK3 AKAP14 AKAP3 AKAP7 AKAP8L AKT2 ALDH1A2 ALDH5A1 ALDH6A1 ALG5 ALKBH5 ALLC AMDHD1 AMER2 AMOT AMPH ANAPC10 ANGPTL4 ANKAR ANKRD1 ANKRD11 ANKRD34B ANKRD37 ANKRD52 ANKRD53 ANKRD55 ANO5 ANO6 ANO9 ANP32E ANXA10 ANXA5 ANXA9 AP2B1 AP4M1 APBB2 APCDD1L APEX2 APIP APLNR APOC2 APOF ARF1 ARFGEF2 ARHGAP1 ARHGAP23 ARHGAP31 ARHGAP35 ARHGAP39 ARHGAP44 ARHGEF10L ARHGEF16 ARHGEF17 ARHGEF25 ARHGEF28 ARHGEF33 ARL14EP ARL5A ARL6IP4 ARMC9 ARRB1 ARRDC3 ARSB ARSG ASAP3 ASB15 ASH1L ASPH ATOX1 ATP11B ATP11C ATP1A3 ATP1B2 ATP5F1E ATP5IF1 ATP5MC1 ATP5ME ATP5MK ATPAF1 ATRN ATXN1L ATXN7 AURKAIP1 AVL9 AXIN2 AXL B3GALT6 B3GNT5 B4GALNT4 B4GALT1 B4GALT5 BABAM1 BACH1 BAIAP2L1 BANF2 BBIP1 BCKDHB BCL2L1 BCO2 BIN1 BLOC1S1 BLOC1S5 BLTP3A BLVRA BNIP3L BOLA2B BPIFB4 BRCA1 BRD8 BRD9 BRINP1 BSND BTBD3 BTBD7 BTLA BTRC BZW2 C1QTNF1 C1QTNF12 C1QTNF6 C2CD2 C8G C9 CABLES2 CACNA1F CACNB2 CACNG8 CALCOCO1 CALML4 CAMK1D CAMK2B CAMKK2 CAPN1 CAPRIN1 CAPS CARD14 CARMIL3 CASR CASTOR1 CATSPER4 CBFA2T3 CBX5 CCAR1 CCDC122 CCDC137 CCDC14 CCDC142 CCDC15 CCDC185 CCDC33 CCDC80 CCL28 CCM2L CCNB1 CCND3 CCNG1 CCNI2 CCNL1 CCNY CD164 CD247 CD276 CD302 CD34 CD47 CD6 CD81 CD93 CD96 CDC37L1 CDC42EP3 CDC42EP4 CDCA4 CDH5 CDHR1 CDIPT CDK14 CDK16 CDK18 CDK2 CDK5 CDKN1A CDO1 CDON CDR2L CDS2 CEBPA CEBPD CEL CENATAC CEND1 CEP164 CFAP161 CFAP206 CFAP57 CFAP73 CGGBP1 CHADL CHAF1A CHAMP1 CHD1L CHEK2 CHN1 CHORDC1 CHRDL2 CHRM3 CHST3 CHTF8 CHURC1 CIB1 CIDEB CIDEC CIMIP4 CIRBP CKAP4 CKLF CLASP2 CLASRP CLDN19 CLDN2 CLDND1 CLEC11A CLIC4 CLIP3 CLK3 CMAS CMTM3 CMTM6 CMTR2 CNGA4 CNN2 CNNM4 CNOT6 CNP CNPY3 CNTN6 COL19A1 COL3A1 COL6A6 COLEC12 COMT COPZ2 COQ4 CPB2 CPN1 CPPED1 CPQ CPT1C CPXM2 CRACD CRAMP1 CREB1 CREB5 CREBRF CREG1 CRH CRISPLD2 CRKL CRTAP CRTC1 CRY2 CRYAB CRYL1 CRYZ CS CSDE1 CSF1 CSGALNACT2 CSK CSNK1G1 CSNK1G2 CSPG5 CSPP1 CSRNP1 CSRNP2 CSRP1 CSTF2 CTDSP1 CTDSP2 CTHRC1 CTNND2 CTNS CTSD CUL4B CWF19L2 DAGLB DALRD3 DAXX DAZAP2 DBF4B DCAF17 DCAF4 DCAF7 DCHS2 DCP1B DCP2 DCST1 DCTN3 DCUN1D1 DDB2 DDIT4 DDO DDR1 DDX11 DDX39A DDX39B DDX3X DDX47 DDX55 DDX6 DEDD2 DENND4C DENND5B DENR DEPDC1 DESI2 DHDDS DHPS DHRS11 DHTKD1 DKC1 DKKL1 DLC1 DLX1 DLX5 DMRT2 DMTF1 DNAAF6 DNAH1 DNAH2 DNAI1 DNAJC12 DNAJC22 DNAJC24 DNAJC25 DNAJC8 DNALI1 DNASE1L2 DNER DNM1 DNMBP DOC2A DOCK3 DOCK5 DOCK7 DPAGT1 DPF2 DPM3 DPP6 DPY19L4 DPY30 DRAP1 DRC7 DRC8 DRD2 DRGX DSEL DTD2 DTX3L DTYMK DUSP3 DUSP7 DXO DYNC1I2 DYNLT5 DYRK2 EDNRB EEFSEC EEIG1 EFCAB7 EFCAB8 EFNB1 EFS EHD4 EIF2A EIF2AK2 EIF4B EIF4H EIF5B ELK1 ELK4 ELOVL4 EMC2 EMC3 EMC8 EML5 EMSY EN1 ENC1 ENKUR ENOSF1 ENSA EPAS1 EPHA3 EPN2 EPS8L3 ERGIC1 ERH ERICH2 ERICH3 ERLIN2 ESF1 ESRRA ESYT1 ETFRF1 ETNK2 EWSR1 EXD3 EXOC7 EXOC8 EXOSC3 EXT2 EZR F12 F2 FAAP100 FADS1 FAF2 FAM107B FAM117A FAM131C FAM133B FAM168A FAM168B FAM169A FAM171A2 FAM178B FAM181B FAM199X FAM47E FAM53C FAM81A FANCA FASTK FATE1 FAU FAXDC2 FBLN2 FBLN5 FBXL17 FBXO4 FBXO40 FBXO43 FBXO46 FBXW12 FCF1 FDPS FECH FEM1A FEM1B FEN1 FGA FGB FGD1 FGF2 FGF22 FGG FGL1 FHIP2A FHOD1 FIBCD1 FIBIN FIGNL1 FILIP1L FKBP11 FKBP2 FKBP7 FKBPL FLNC FLRT2 FLT3 FMC1 FMNL3 FNDC3A FOXI3 FOXK1 FOXN2 FOXO1 FOXO4 FOXR1 FRMD5 FRMD6 FRZB FSCN1 FTCD FUBP3 FUNDC2 FUT4 FUT8 FUZ FXYD1 FZD7 GABPA GABRG2 GALNT14 GALNT9 GARIN2 GAS1 GATA1 GBA2 GBX2 GC GCA GCLM GDAP1 GDF6 GDI1 GEMIN7 GFOD2 GFRA3 GGA2 GGNBP2 GGT5 GHR GHRHR GIN1 GJA4 GLB1 GLB1L GLG1 GLIS2 GLOD5 GLRX2 GLUL GMFB GNA11 GNA13 GNB3 GNB4 GNG10 GNPNAT1 GNPTG GNRH2 GOLGA3 GOLIM4 GOLM1 GOLPH3 GPATCH11 GPATCH2L GPATCH4 GPC1 GPC3 GPD1L GPHRB GPM6B GPN1 GPR135 GPR153 GPR173 GPR22 GPR61 GPR63 GPT2 GPX8 GRAMD1A GRB2 GRIA1 GRID1 GRINA GRK2 GRK7 GRP GSAP GSKIP GSN GTF2A2 GTF2F1 GTF2IRD1 GTPBP2 GTSF1 GUCY1B1 GXYLT1 GXYLT2 H6PD HACD2 HAL HAMP HAND1 HAO1 HAS3 HAUS1 HCFC2 HCN4 HDAC2 HDGF HDLBP HERPUD1 HES6 HEXB HGFAC HIBCH HIC2 HIGD2A HINT1 HIPK2 HIRIP3 HMGB2 HMGB3 HMGCS2 HNF1A HNRNPC HOMER3 HOXA13 HOXC4 HOXD10 HP1BP3 HPS6 HPX HRG HS6ST2 HSD11B1 HSDL2 HSPA12B HSPB8 HTATIP2 HTRA2 HUNK IARS2 IBSP ICMT IDE IDNK IFNAR1 IFRD2 IFT27 IFT46 IFT56 IFT57 IFT80 IFT81 IFT88 IGDCC3 IGFBP5 IGFBPL1 IGSF3 IGSF9 IL17B IL1B IL1RAP IL6ST IMP3 INIP INO80B INO80D INPP5B INSR IP6K2 IPO5 IPO9 IPPK IQSEC1 IRAK4 IREB2 IRF2BP2 IRF3 IRF7 ISL2 ITCH ITGA4 ITGA8 ITGAV ITGB1 ITGB1BP1 ITIH2 IZUMO4 JAGN1 JAK2 JAM3 JARID2 JAZF1 JCHAIN JMJD6 JMY JOSD1 JPH2 JPH4 JPT2 JTB JUP KANK2 KAT14 KATNAL1 KATNAL2 KCNAB3 KCNF1 KCNIP1 KCNIP3 KCNIP4 KCNJ8 KCNK13 KCNN1 KCTD20 KCTD7 KDM4B KDM5C KDM8 KHK KHNYN KIAA1143 KIAA1328 KIAA2013 KIF16B KIF2A KIF3C KLB KLF11 KLF2 KLF3 KLHDC4 KLHL11 KLKB1 KNOP1 KPNA1 KRT222 KRTCAP2 KYNU LAMP3 LAMTOR4 LAPTM4B LARP7 LCK LCLAT1 LDAF1 LDLR LDLRAP1 LEKR1 LEPROTL1 LETM2 LGALS3 LGR6 LHFPL2 LHX2 LIFR LIMK1 LIMS1 LIN52 LIN7B LIN7C LIPC LIX1L LLPH LMAN1 LMBR1L LMO7 LMOD1 LNPEP LNX2 LONRF2 LOXL2 LPAR1 LPAR3 LRP10 LRP6 LRPPRC LRRC17 LRRC52 LRRC58 LRRC59 LRRC71 LRRCC1 LRRN1 LRTM2 LSM1 LSM3 LSM6 LSM8 LTC4S LUC7L LUM LYL1 LYPD6 LYPLA1 LYSET LYSMD4 MAD2L1BP MADCAM1 MAGI3 MAGOH MAGT1 MALT1 MAMLD1 MAN1A1 MAN2A1 MANEA MANF MAP1B MAP1S MAP2K2 MAP2K3 MAP3K11 MAP3K12 MAP3K13 MAP3K2 MAP3K21 MAP7 MAPK1 MAPK13 MAPK1IP1L MAPK8IP3 MAPKAPK2 MAPKAPK5 MAPRE2 MARF1 MARK2 MARS2 MAT1A MAVS MBTD1 MCM2 ME3 MED11 MEGF6 MEIOSIN MEOX2 MESD METTL1 METTL23 METTL26 METTL4 MEX3A MEX3C MFAP3 MFGE8 MFHAS1 MFSD6 MGAT1 MGME1 MGP MGST3 MICAL1 MICAL2 MICU2 MIEF2 MIER2 MIER3 MIF MIF4GD MIPOL1 MISP3 MIX23 MLH3 MLYCD MMAA MMP28 MMP9 MOB1B MOB3C MOCS1 MOGAT3 MPG MPI MPL MPPED1 MPPED2 MRAS MRC2 MRPL17 MRPL20 MRPL22 MRPL30 MRPL52 MRPL57 MRPS17 MRPS25 MRPS28 MRPS33 MRTFB MSANTD3 MSH3 MSL1 MSL3 MSRB1 MSX2 MTAP MTG2 MTPN MVB12A MVB12B MXD1 MXI1 MXRA8 MYADM MYCBP MYL7 MYL9 MYLK MYO1G MYO9B MYORG MYRF MZT2B NAA35 NAA40 NAA50 NACC1 NAGK NALF2 NANP NANS NAPA NASP NAT14 NCAPD2 NCBP1 NCF4 NCK2 NDRG3 NDST1 NDUFA2 NDUFA3 NDUFA5 NDUFA6 NDUFB1 NDUFB11 NDUFB3 NDUFB5 NDUFB6 NDUFB9 NDUFS3 NDUFS6 NECAP1 NECTIN1 NEDD8 NEIL1 NELFA NELL1 NF2 NFATC3 NFE2L1 NFE2L2 NFKBIA NFS1 NGB NGDN NHERF2 NID1 NINJ1 NIT1 NKAP NKIRAS2 NKX3-1 NME4 NMRAL1 NMRK2 NOB1 NOP56 NOP58 NOX4 NPHP3 NPHS1 NPNT NPR3 NPTX1 NR0B2 NR5A2 NRCAM NRIP3 NRK NRP2 NSUN3 NTF4 NUDT12 NUDT9 NUFIP1 NUFIP2 NUP210L NXPE3 NXPH4 OAT OCIAD2 OLFML1 OPRK1 OPTC ORAI2 OSBPL1A OSCP1 OSGEP OSGIN2 OTOP1 OTOR OTULIN OVCA2 OXCT1 OXSR1 P2RY2 PACRG PAFAH1B1 PAK2 PAK4 PALD1 PANX1 PAOX PAPSS2 PAQR3 PAQR7 PAQR9 PARD3B PARL PARM1 PARN PARVA PARVB PBX2 PBX3 PCBP4 PCCA PCDH19 PCDH8 PCGF1 PCNX2 PCYOX1L PCYT1A PDCD4 PDE3B PDGFD PDGFRA PDK4 PDLIM2 PDP2 PDXK PDZD11 PEA15 PEAR1 PEBP1 PELI3 PEPD PERM1 PET100 PEX10 PEX13 PEX16 PEX5 PFDN2 PFKFB1 PFKFB4 PFN2 PGAP1 PGLS PGM2 PGPEP1L PGRMC1 PHACTR2 PHF1 PHF21B PHOSPHO1 PIANP PIAS1 PIDD1 PIEZO2 PIGN PIK3R2 PIK3R6 PIMREG PIN4 PKDCC PKIB PKM PLAG1 PLCD1 PLCXD2 PLEKHG4 PLEKHG7 PLEKHO2 PLG PLPBP PLPP3 PLPP5 PLPP7 PLSCR3 PLXNA1 PMFBP1 PNKD PNKP PNRC1 PODNL1 PODXL POFUT4 POLDIP3 POLG POLR1B POLR1F POLR2I POLR2K POLR3G POP1 POSTN POU3F1 POU6F1 PPARD PPEF2 PPFIBP2 PPIG PPIL1 PPIL3 PPM1H PPP1R14C PPP1R16B PPP1R18 PPP1R35 PPP1R3B PPP1R3G PPP1R9A PPP1R9B PPP2R2D PPP4C PRCC PRCP PRDM6 PREB PRELID3A PRELP PREPL PREX2 PRICKLE1 PRKCB PRKD3 PRKDC PROKR1 PROZ PRPF40B PRPSAP1 PRR12 PRR14 PRR16 PRRT1 PRSS35 PSAP PSMA4 PSMB3 PSMB5 PSMC1 PSME1 PSMG4 PTBP1 PTBP2 PTBP3 PTCD3 PTCH2 PTDSS1 PTER PTGFRN PTPA PTPN1 PTPN11 PTPN14 PTPRD PTPRF PTRH2 PVALB PXDN PXN PYGL PYGO1 QPCT QSER1 R3HCC1L R3HDML RAB11A RAB21 RAB33A RAB3D RAB6A RABAC1 RABIF RAD18 RAD23A RAE1 RALGAPB RALGPS2 RALY RAP2C RARRES2 RARS2 RASGEF1A RASGRP4 RASL12 RASSF1 RASSF2 RASSF8 RBBP5 RBBP8 RBM10 RBM11 RBM15 RBM5 RBP3 RBP4 RBP5 RBPMS RCBTB2 RCN3 RDH5 RDM1 RDX RECQL4 REEP1 RELCH REP15 RETN RETREG2 REV1 RGMA RGS10 RHEBL1 RHOBTB3 RHOF RHOG RHOJ RHOT1 RHPN1 RHPN2 RIC3 RIN2 RIN3 RINT1 RMP64 RNF123 RNF144A RNF144B RNF150 RNF168 RNF181 RNF24 RNF39 RNF4 RNF44 ROMO1 ROPN1 RP1L1 RPA2 RPIA RPL14 RPL22 RPL23 RPL27A RPL35 RPL38 RPL3L RPLP1 RPS14 RPS15A RRM2 RRP7A RSBN1 RSRC1 RSRC2 RTBDN RTF1 RTN3 RTN4RL2 RWDD1 S100A11 S100A13 S100A6 S100Z SAC3D1 SALL2 SAMD10 SAMD4B SAMHD1 SAP130 SAXO1 SAXO4 SBF1 SCAI SCAMP2 SCAMP4 SCAP SCARA5 SCLT1 SCMH1 SCRN1 SCRN3 SDC3 SDCBP SDHD SDR42E1 SEC11C SEC14L1 SEC23A SEC24C SEC61A2 SEC61B SEC61G SELENON SELENOP SEM1 SEMA3C SEMA3G SEMA4G SEMA6B SENP7 SERGEF SERINC1 SERPIND1 SERPINF2 SERPINH1 SERTAD1 SESN2 SETD1A SFI1 SFRP1 SFSWAP SGCD SGTB SH2D5 SH3BGRL2 SH3BP1 SH3BP4 SH3GL2 SH3GLB2 SH3RF3 SHC1 SHE SHISA4 SHISA5 SHTN1 SINHCAF SIRT1 SIRT2 SIVA1 SKIC2 SKIL SLC10A7 SLC11A2 SLC16A2 SLC16A6 SLC17A5 SLC18A3 SLC1A1 SLC25A10 SLC25A22 SLC26A8 SLC2A4RG SLC2A6 SLC31A1 SLC33A1 SLC35A4 SLC35B4 SLC35D1 SLC35E3 SLC35F6 SLC38A10 SLC38A9 SLC39A10 SLC41A1 SLC41A2 SLC44A1 SLC45A4 SLC47A1 SLC4A1AP SLC51A SLC5A3 SLC6A12 SLC6A17 SLC7A1 SLC7A11 SLC7A4 SLC9A3 SLCO1A2 SLCO1B3 SLCO1C1 SLCO5A1 SLIRP SLIT3 SLU7 SMAD2 SMAD3 SMARCA4 SMCO3 SMCR8 SMIM15 SMIM19 SMIM3 SMO SMOC2 SMS SNAI2 SNAP29 SNAPIN SNF8 SNRNP25 SNRNP70 SNRPA1 SNRPC SNRPD1 SNRPD3 SNRPE SNRPF SNRPG SNX4 SNX6 SNX8 SOD1 SOD2 SOS2 SOX14 SOX17 SOX18 SOX6 SOX9 SP1 SPA17 SPACA1 SPAG7 SPATA22 SPDYA SPECC1 SPEN SPINT2 SPMAP2L SPOUT1 SPRED2 SPSB1 SPTLC2 SQSTM1 SRC SRD5A1 SREBF2 SREK1 SRF SRGAP1 SRGAP2 SRP19 SRP72 SRPK2 SRRD SRRT SSH1 SSH3 SSTR1 ST3GAL2 ST3GAL6 ST6GALNAC2 ST8SIA1 STAG3 STAR STARD13 STAT1 STAU1 STC1 STEAP2 STIM1 STK17B STK3 STK32A STK40 STKLD1 STX3 STX5 STXBP5 STXBP6 STYX SUB1 SUMO1 SUPT7L SUSD1 SVBP SYCN SYNPO SYT17 SZT2 TACR3 TADA2A TAF11 TAFA1 TAOK1 TAP1 TASP1 TAT TBC1D10A TBC1D17 TBC1D22A TBC1D8B TBCA TBX4 TBXAS1 TCF12 TCF21 TCF24 TCF25 TCOF1 TDG TDRKH TEK TEPSIN TEX11 TFF1 TGFA TGFB1I1 TGFB2 TGFBI TGFBR1 TGFBR2 TGIF2 TGM2 THAP7 THBS1 THBS2 THOC5 THRB TIAL1 TIMM10 TIMM50 TIMP2 TIMP3 TINAGL1 TIRAP TKT TLCD1 TLE5 TLK2 TM4SF5 TMC1 TMEM100 TMEM106B TMEM106C TMEM123 TMEM126A TMEM127 TMEM132C TMEM135 TMEM141 TMEM151B TMEM181 TMEM182 TMEM192 TMEM198 TMEM200A TMEM218 TMEM235 TMEM238 TMEM255A TMEM256 TMEM259 TMEM263 TMEM269 TMEM47 TMEM61 TMEM64 TMEM72 TMEM79 TMEM80 TMEM82 TMEM86A TMLHE TMOD1 TMTC1 TNFAIP3 TNFRSF11B TNFRSF14 TNFSF11 TNNT1 TNS2 TOM1 TOMM7 TOPBP1 TOR1AIP2 TOR3A TOX2 TP53 TP53RK TP73 TPBG TPD52L1 TPH1 TPM2 TRAF6 TRANK1 TRAPPC1 TRAPPC2L TRAPPC4 TRAPPC9 TRDN TRERF1 TREX2 TRIB2 TRIM25 TRIM47 TRIM8 TRMT1 TRNAU1AP TROAP TRPM3 TRPT1 TSACC TSC1 TSEN2 TSEN54 TSHR TSHZ3 TSPAN18 TSPAN3 TSPAN31 TSPAN6 TSPO TTC14 TTC36 TTLL1 TTLL11 TTLL12 TTN TTR TTYH1 TTYH3 TUBD1 TULP1 TULP3 TUSC1 TWF2 TXLNA TXNDC17 TXNDC5 TYR TYRO3 TYW5 UBAC2 UBE2C UBE2F UBE2J2 UBE2L3 UBE2R2 UBE3D UBL4A UBP1 UBQLN1 UBTD2 UBXN4 UBXN7 UCN UCP2 UFSP1 UGT8 UHMK1 UNC119B UNC5D UPF3A UPF3B USF2 USF3 USH2A USP13 USP30 USP43 USP6NL UTS2R UXT VANGL1 VANGL2 VASH1 VEGFD VIPR2 VKORC1L1 VMA22 VMO1 VPS28 VRK3 VSX2 VTN WASHC3 WDR33 WFDC1 WIPF2 WNK3 WNT16 WNT2B WNT9A WWTR1 XKR8 XKR9 XPA XPNPEP2 XPO4 XRCC2 XYLT1 YBX2 YES1 YJU2B YOD1 YPEL1 YWHAB ZAR1L ZBTB10 ZBTB12 ZBTB17 ZBTB26 ZBTB34 ZBTB35 ZBTB45 ZBTB6 ZBTB8A ZC2HC1A ZCCHC17 ZCRB1 ZDHHC21 ZDHHC8 ZFAND2B ZFAND6 ZFP36L1 ZFR2 ZFYVE27 ZNF280D ZNF346 ZNF407 ZNF512 ZNF518A ZNF628 ZNF654 ZNF683 ZNF865 ZRSR2
